Paper: PMC11660856
Gene lists read by software from the paper's tables and supplementary files (Rummagene). Names were converted to human gene symbols, whatever the organism studied; row order is not kept.

Column: 13058_2024_1942_MOESM1_ESM.csv--gene
Genes (24): GRB2, ACO2, DHODH, SMG7, TRPM7, CDK4, GPX4, PKD1L1, PPIH, PIK3CA, SDHB, PTK2, ATIC, CWC27, STRN, TUBA1B, TYMS, GMPS, BCL2L1, FERMT2, RAC1, OGDH, PPAT, NAMPT

Column: 13058_2024_1942_MOESM2_ESM.csv--associated_gene_dependency; 13058_2024_1942_MOESM3_ESM.csv--associated_gene_dependency
Genes (28): DHFR, RAC1, MCL1, DHODH, TRPM7, GPX4, PPIH, STRN, MTOR, PIK3CA, POLE3, PPAT, MET, SDHB, TUBA1B, ACO2, PKD1L1, PTK2, SMG7, HDAC9, ATIC, NAMPT, TYMS, OGDH, GMPS, CDK4, BCL2L1, CWC27
